Gene lists read by software from the paper's tables and supplementary files (Rummagene). Names were converted to human gene symbols, whatever the organism studied; row order is not kept.

Genes (124): ACIN1, ACO2, ACTB, ACTL6A, ACTR10, ACTR1A, ACTR2, ACTR6, ACTR8, ARCN1, ARL2, ARPC3, ARPC4, ATF4, CCND1, CHCHD1, COPA, COPB1, COPB2, COPE, COPG1, COPS5, COPZ1, DDX11, DYNC1H1, DYNC1I2, DYNLRB1, EIF2S1, GET3, GOSR2, HARS1, HSPA5, HYOU1, IARS2, KIF11, KIF14, KIF18A, KIF23, KIF4A, KIN, MBTPS1, MBTPS2, MRPL10, MRPL12, MRPL16, MRPL21, MRPL27, MRPL33, MRPL38, MRPL39, MRPL4, MRPL41, MRPL43, MRPL49, MRPL53, MRPL57, MRPS11, MRPS16, MRPS21, MRPS23, MRPS5, MRPS6, NCKAP1, PAFAH1B1, PFDN1, PFDN2, PFDN5, PFDN6, PFN1, PPP1R15B, PREB, PSMA1, PSMA2, PSMA3, PSMA4, PSMA5, PSMA6, PSMA7, PSMB1, PSMB2, PSMB4, PSMB5, PSMB6, PSMB7, PSMC2, PSMC3, PSMC5, PSMC6, PSMD1, PSMD11, PSMD12, PSMD13, PSMD14, PSMD2, PSMD3, PSMD4, PSMD6, PSMG4, PTCD3, RAC1, RACK1, RARS2, RHOQ, RPS3, STRIP1, TERF1, TLN1, TMED2, TPR, TPT1, TUBA1C, TUBB, TUBB8B, TUBG1, TUBGCP2, TUBGCP3, TUBGCP4, TUBGCP5, TUBGCP6, TUT1, VCP, VMA12, VMA22, ZBTB17
Column: 41467_2025_66778_MOESM4_ESM.csv--gene_id

Genes (300): AASDHPPT, ABCA1, ACACA, ACACB, ACLY, ACOT1, ACOT4, ACTR10, ADA, ADORA2A, AEBP2, AKT1, AKT2, AKT3, ALG14, ALG5, ALOX5, ANKRA2, APOA1, APOB, AR, ARAF, ARCN1, ARL2, ARPC3, ASH2L, ATG14, ATP2A1, ATP2A2, ATP2A3, AURKA, AURKB, AURKC, AXIN1, AXIN2, BCL2, BCL2L11, BECN1, BIRC3, BIRC5, BLM, BMAL1, BRAF, BRD4, BSG, BUB1B, CASP2, CASP8, CCNB1, CCNB2, CCND1, CCNT1, CDC25A, CDC25B, CDC25C, CDC6, CDCA8, CDK1, CDK2, CDK5, CDK5R1, CDK9, CDKN1B, CHEK1, CHEK2, CLNS1A, COMT, COPE, COPS5, CREBBP, CRY2, CTNNB1, CUL2, CYBA, CYP19A1, CYP7A1, DAB2IP, DAXX, DBH, DDC, DECR1, DGAT1, DGAT2, DGKA, DLGAP5, DMAP1, DNMT1, DPAGT1, DPM1, DPP4, DUSP16, EBI3, EED, EGFR, EZH2, F10, F3, F5, FABP5, FASN, FGF1, FGF19, FGF2, FGFR4, FKBP1A, FOXO3, GCG, GIP, GIPC1, GLP1R, GNB1, GNG2, GPBAR1, GREB1, GSK3A, GSK3B, HDAC4, HDAC5, HIF1A, HLCS, HMGCR, HMGCS1, HRAS, HSD17B1, HSD17B6, HSD3B1, HSP90AA1, IL10, IL12A, IL12B, INCENP, INS, JUN, KDM1A, KIF14, KRAS, KSR1, KSR2, LAMTOR5, LETM1, LNPEP, LRRK2, MAOB, MAP2K1, MAP2K2, MAP3K1, MAP3K5, MAP3K7, MAP4K4, MAPK14, MAPK8, MAPK8IP1, MAPKAPK2, MBOAT2, MBTPS1, MCOLN1, MCU, MEF2D, MICU1, MIER3, MLH1, MOGAT1, MOGAT2, MRPL21, MRPL41, MRPL53, MRPS5, MTOR, MTTP, MVK, MYH10, MYH9, MYL12B, MYL6, MYL9, NCAPG, NCF1, NCK1, NCOA1, NCOA2, NCOA3, NCOR1, NCOR2, NDC80, NDEL1, NEU3, NOD1, NOD2, NOS3, NOX1, NOX4, NOXA1, NR1D1, NR1H2, NR1H3, NR1H4, NR5A2, NRAS, P4HB, PARK7, PDPK1, PIK3C3, PIK3CA, PIK3CB, PIK3CD, PIK3CG, PIK3R1, PIK3R2, PIK3R3, PIK3R4, PINK1, PLD2, PLN, PPARD, PPARG, PPARGC1A, PPP1R12A, PPP1R1B, PPP2CA, PREB, PRMT5, PSMA3, PSMA4, PSMB2, PSMB8, PSMC4, PSMD13, PSMD8, PSMG4, PTGES, PTGIS, PTGS1, PTPN1, RAB14, RCOR1, REG1A, RFXANK, RHEB, RHOA, RHOC, RHOQ, RIPK2, ROCK1, ROCK2, RPA1, RPA3, RPS3, RPS6KB1, RXRA, RXRG, SCD, SERPINC1, SETD1A, SETD1B, SETD7, SETD9, SGPL1, SGPP1, SGPP2, SH3BP2, SIRT1, SLC16A1, SLC18A1, SLC18B1, SLC2A1, SLC2A4, SLC5A2, SLC8B1, SMAD2, SMYD2, SNCA, SNRPD3, SPHK1, SPHK2, SPHKAP, SQLE, SREBF1, SUZ12, TAB1, TBC1D4, TERF1, TGFB3, TGFBR1, THRA, THRB, TMED2, TNKS, TNKS2, TOX3, TP53, TPCN2, TPX2, TRPM1, TUT1, TXN, VHL, VMA12, WDR5, WDR77, ZBTB17
Column: 41467_2025_66778_MOESM5_ESM.csv--gene_id

Genes (1638): AAK1, ABAT, ABCA1, ABCA4, ABCB1, ABCB11, ABCB4, ABCB5, ABCB6, ABCB7, ABCB8, ABCC1, ABCC10, ABCC11, ABCC12, ABCC2, ABCC3, ABCC4, ABCC5, ABCC6, ABCC8, ABCC9, ABCG1, ABCG2, ABHD12, ABHD16A, ABL1, ABL2, ACE, ACHE, ACTR10, ACVR1, ACVR1B, ACVRL1, ADA, ADAM10, ADAM12, ADAM17, ADAM9, ADCY1, ADCY5, ADH1A, ADH1B, ADH1C, ADH4, ADH5, ADH6, ADH7, ADHFE1, ADORA1, ADORA2A, ADORA2B, ADORA3, ADRA1A, ADRA1B, ADRA1D, ADRA2A, ADRA2B, ADRA2C, ADRB1, ADRB2, ADRB3, AFP, AGPAT2, AGTR1, AGTR2, AHR, AKR1A1, AKR1B1, AKR1B10, AKR1C1, AKR1C3, AKT1, AKT1S1, AKT2, AKT3, ALDH1A1, ALDH1A2, ALDH1A3, ALDH1B1, ALDH2, ALDH3A1, ALDH3A2, ALDH3B2, ALDH4A1, ALDH5A1, ALDH6A1, ALDH7A1, ALDH8A1, ALDH9A1, ALK, ALOX15, ALOX5, ALOX5AP, AMD1, AMY2A, ANGPT1, ANGPT2, ANGPTL3, ANGPTL4, ANKK1, AOC3, AOX1, APAF1, APEX1, APH1A, APH1B, APOA1, APOA4, APOA5, APOB, APOC1, APOC2, APOC3, APOE, APP, AR, ARCN1, ARL2, ARNT, ARPC3, ARSA, ASGR1, ATG13, ATG4C, ATP1A1, ATP1A2, ATP1A3, ATP1A4, ATP1B2, ATP4A, ATP4B, ATP6AP2, ATP6V1B1, ATP7A, ATP7B, AURKA, AURKAIP1, AURKB, AURKC, AVPR1A, AVPR1B, AVPR2, AXL, BACE1, BAD, BCHE, BCL2, BCL2L1, BCL2L2, BCL2L2-PABPN1, BCR, BDKRB1, BDKRB2, BIRC2, BIRC3, BLK, BLM, BMP2K, BMPR1B, BMX, BNIP3, BRAF, BRSK1, BRSK2, BSG, BST1, BTK, C5, C8orf44-SGK3, CA1, CA12, CA13, CA14, CA2, CA3, CA4, CA5A, CA5B, CA6, CA7, CA9, CACNA1B, CACNA1C, CACNA1D, CACNA1F, CACNA1G, CACNA1H, CACNA1I, CACNA1S, CACNA2D1, CACNA2D2, CALCA, CALCR, CALCRL, CAMK1D, CAMK2A, CAMK2B, CAMK2D, CAMK2G, CAMKK1, CAMKK2, CASP1, CASP3, CASP7, CASP8, CASP9, CASR, CAT, CBR1, CBR3, CCKAR, CCKBR, CCL11, CCL2, CCN2, CCNA1, CCNA2, CCNB1, CCNB2, CCNB3, CCND1, CCND2, CCND3, CCNE1, CCNE2, CCNT1, CCR1, CCR2, CCR4, CCR5, CCR9, CD14, CD19, CD2, CD200, CD22, CD248, CD274, CD276, CD28, CD300LG, CD33, CD37, CD38, CD3E, CD4, CD40, CD40LG, CD44, CD5, CD52, CD55, CD6, CD69, CD70, CD74, CD79B, CD80, CD82, CD86, CDA, CDC42, CDH2, CDH3, CDK1, CDK13, CDK16, CDK19, CDK2, CDK4, CDK5, CDK5R1, CDK6, CDK7, CDK8, CDK9, CDKL2, CDKL5, CDKN1A, CEACAM3, CEACAM5, CEACAM6, CELA1, CELSR2, CES1, CES2, CETP, CFD, CFTR, CGREF1, CHAT, CHEK1, CHEK2, CHRM1, CHRM2, CHRM3, CHRM4, CHRM5, CHRNA1, CHRNA2, CHRNA3, CHRNA4, CHRNA7, CHRNB1, CHRNB2, CHRNB4, CHRND, CHRNE, CHRNG, CHST1, CHST10, CHST11, CHST12, CHST13, CHST2, CHST3, CHST4, CHST5, CHST6, CHST7, CHST8, CHST9, CHUK, CILK1, CIT, CLCA1, CLCA2, CLCA4, CLCN2, CLDN18, CLIP1, CLK1, CLK2, CLK4, CLSTN1, CMA1, CNR1, CNR2, COL1A2, COMT, COPE, COPS5, CPS1, CREBBP, CRHR1, CRIPTO, CRLF2, CSF1, CSF1R, CSF2, CSF2RA, CSF3R, CSK, CSNK1A1, CSNK1D, CSNK1E, CSNK2A1, CTLA4, CTNNB1, CTSB, CTSD, CTSE, CTSK, CTSL, CTSS, CTSV, CTSZ, CXCL1, CXCL10, CXCL6, CXCL8, CXCR1, CXCR2, CXCR4, CXCR5, CYB5R3, CYCS, CYP11A1, CYP11B1, CYP11B2, CYP17A1, CYP19A1, CYP1A1, CYP1A2, CYP1B1, CYP20A1, CYP24A1, CYP26A1, CYP26C1, CYP27A1, CYP27B1, CYP2A13, CYP2A6, CYP2A7, CYP2B6, CYP2C18, CYP2C19, CYP2C8, CYP2C9, CYP2D6, CYP2E1, CYP2F1, CYP2J2, CYP2R1, CYP2S1, CYP2W1, CYP39A1, CYP3A4, CYP3A43, CYP3A5, CYP3A7, CYP46A1, CYP4A11, CYP4B1, CYP4F11, CYP4F12, CYP4F2, CYP4F3, CYP4F8, CYP4Z1, CYP51A1, CYP7A1, CYP7B1, CYP8B1, CYSLTR1, DAGLA, DAGLB, DAPK1, DAPK2, DAPK3, DCLK1, DCLK3, DCPS, DDC, DDIT4, DDO, DDR1, DDR2, DEPTOR, DHCR7, DHFR, DHODH, DHRS1, DHRS12, DHRS13, DHRS2, DHRS3, DHRS4, DHRS4L2, DHRS7, DHRS7B, DHRS7C, DHRS9, DHRSX, DIO1, DKK1, DLK1, DLL4, DMD, DMPK, DNMT1, DNMT3A, DPEP1, DPP4, DPP9, DPYD, DRD1, DRD2, DRD3, DRD4, DRD5, DSTYK, DYRK1A, DYRK1B, DYRK2, EBP, EBPL, EDNRA, EDNRB, EEF2, EFNA1, EGFL7, EGFR, EGLN1, EGLN2, EGLN3, EIF2AK4, EIF4A1, EIF4B, EIF4E, EIF4EBP1, ELANE, EMILIN1, ENG, EP300, EPCAM, EPHA1, EPHA10, EPHA2, EPHA3, EPHA4, EPHA5, EPHA6, EPHA7, EPHA8, EPHB1, EPHB2, EPHB3, EPHB4, EPHB6, EPHX1, EPHX2, EPOR, ERBB2, ERBB3, ERBB4, EREG, ERN1, ESR1, ESR2, ESRRA, ESRRB, F10, F2, F2R, F3, F5, F7, F8, FAAH, FABP1, FAP, FASN, FBXW11, FCER2, FCGR1A, FCGR2B, FDFT1, FDPS, FER, FFAR1, FGA, FGB, FGF1, FGF16, FGF18, FGF2, FGF4, FGFR1, FGFR2, FGFR3, FGFR4, FGG, FGR, FKBP15, FKBP1A, FKBP1B, FKBP4, FKBP5, FKBP8, FLT1, FLT3, FLT4, FMO1, FMO2, FMO3, FMO4, FMO5, FN1, FNTA, FNTB, FOLH1, FOLR1, FOS, FPR1, FPR2, FPR3, FRK, FSHR, FYN, GAA, GABBR1, GABBR2, GABRA1, GABRA2, GABRA3, GABRA4, GABRA5, GABRA6, GABRB1, GABRB2, GABRB3, GABRG1, GABRG2, GABRG3, GABRP, GAK, GALK1, GANAB, GART, GBA1, GC, GCGR, GFER, GFM1, GGCX, GGT1, GGT5, GGTLC1, GHR, GHRHR, GHRL, GHSR, GIPR, GLA, GLP1R, GLP2R, GLRA1, GLUL, GMNN, GNRHR, GP1BA, GPA33, GPBAR1, GPC3, GPD2, GPER1, GPNMB, GPR146, GPR17, GPR35, GPR65, GPX1, GPX2, GPX3, GPX4, GPX6, GPX7, GRIA1, GRIA2, GRIA3, GRIA4, GRIK1, GRIK2, GRIK3, GRIK4, GRIK5, GRIN1, GRIN2A, GRIN2B, GRIN2C, GRIN2D, GRIN3A, GRIN3B, GRK1, GRK2, GRK3, GRK4, GRK7, GRM1, GRM2, GRM3, GRM5, GRM6, GRM8, GSK3A, GSK3B, GSR, GSS, GSTA1, GSTA2, GSTA3, GSTA4, GSTA5, GSTCD, GSTK1, GSTM1, GSTM2, GSTM3, GSTM4, GSTM5, GSTO1, GSTO2, GSTP1, GSTT1, GSTT2B, GSTZ1, GUCY1B1, GUCY2C, H1-0, H1-1, H1-2, H1-4, H1-5, H3-3B, HAGH, HAMP, HAPLN4, HBEGF, HCAR2, HCAR3, HCK, HCRTR1, HCRTR2, HDAC1, HDAC10, HDAC11, HDAC2, HDAC3, HDAC4, HDAC5, HDAC6, HDAC7, HDAC8, HDAC9, HGF, HIF1A, HIPK1, HIPK2, HIPK3, HIPK4, HLA-A, HLA-DOB, HLA-DRA, HLA-DRB1, HLA-DRB5, HMGCR, HNF4A, HNMT, HPD, HRAS, HRH1, HRH2, HRH3, HRH4, HSD11B1, HSD11B2, HSD17B1, HSD17B10, HSD17B11, HSD17B14, HSD3B2, HSD3B7, HSP90AA1, HSP90AB1, HSPB1, HTR1A, HTR1B, HTR1D, HTR1E, HTR1F, HTR2A, HTR2B, HTR2C, HTR3A, HTR3B, HTR3C, HTR3D, HTR3E, HTR4, HTR5A, HTR6, HTR7, HTT, IAPP, IARS1, ICAM1, ICAM3, ICOS, ICOSLG, IFNA1, IFNA10, IFNA2, IFNA4, IFNA5, IFNA6, IFNA7, IFNA8, IFNAR1, IFNAR2, IFNG, IFNGR1, IFNGR2, IGF1, IGF1R, IGF2, IGF2R, IKBKB, IKBKE, IL10, IL11RA, IL12B, IL12RB1, IL13, IL15, IL17A, IL17F, IL17RA, IL18, IL18RAP, IL1A, IL1B, IL1R1, IL1R2, IL1RAP, IL2, IL22, IL23A, IL2RA, IL2RB, IL3RA, IL4, IL4R, IL5, IL5RA, IL6, IL6R, IL6ST, IL9, IMPA1, IMPDH1, IMPDH2, INHBA, INHBB, INSR, IRAK1, IRAK2, IRAK3, IRAK4, IRS1, ITGA2, ITGA2B, ITGA4, ITGA5, ITGAE, ITGAL, ITGAV, ITGB1, ITGB2, ITGB3, ITGB4, ITGB5, ITGB6, ITGB7, ITK, JAK1, JAK2, JAK3, JMJD7-PLA2G4B, JUN, KCNH2, KCNJ11, KCNJ8, KCNK10, KCNK18, KCNK2, KCNK3, KCNK9, KCNN4, KCNQ1, KCNQ2, KCNQ3, KCNQ4, KCNQ5, KDM4E, KDR, KEAP1, KIF11, KIF14, KIR2DL1, KIR2DL3, KIR2DL4, KIT, KLHL8, KLKB1, KLRC1, KLRC2, KLRD1, KLRK1, KMT2A, KRT18, KRT19, KRT8, KSR1, KSR2, L3MBTL1, LACTB, LAMA1, LAMA2, LAMA3, LAMA4, LAMA5, LAMB1, LAMB2, LAMB3, LAMB4, LAMC1, LAMC2, LAMC3, LAMP1, LAMP3, LAP3, LATS1, LATS2, LCK, LGALS3, LHCGR, LILRB2, LILRB4, LILRB5, LIMK2, LINGO1, LIPF, LMNA, LPAR1, LPAR2, LPL, LRRC4B, LRRC4C, LRRK2, LTA, LTA4H, LTB, LTB4R, LTBR, LTK, LYN, LYZL2, MADCAM1, MAG, MAGEA3, MAK, MAN2B1, MAOA, MAOB, MAP2K1, MAP2K2, MAP2K3, MAP2K4, MAP2K5, MAP2K6, MAP2K7, MAP3K1, MAP3K10, MAP3K11, MAP3K12, MAP3K13, MAP3K14, MAP3K15, MAP3K19, MAP3K2, MAP3K3, MAP3K4, MAP3K5, MAP3K7, MAP3K8, MAP3K9, MAP4K1, MAP4K2, MAP4K3, MAP4K4, MAP4K5, MAPK1, MAPK10, MAPK11, MAPK12, MAPK13, MAPK14, MAPK15, MAPK3, MAPK4, MAPK8, MAPK9, MAPKAP1, MAPKAPK2, MAPT, MARK1, MARK2, MARK3, MARK4, MAST1, MAT1A, MATK, MBNL1, MBTPS1, MC1R, MC2R, MC3R, MC4R, MC5R, MCAM, MDM2, MELK, MERTK, MET, METAP1, METAP2, MFAP1, MGAM, MGMT, MGST1, MGST2, MGST3, MINK1, MKNK1, MKNK2, MLNR, MLST8, MLYCD, MME, MMP1, MMP13, MMP14, MMP15, MMP16, MMP17, MMP2, MMP26, MMP3, MMP7, MMP8, MMP9, MPL, MPO, MRGPRX4, MRPL21, MRPL41, MRPL53, MRPS5, MS4A1, MSLN, MST1R, MSTN, MTNR1A, MTNR1B, MTOR, MTTP, MUC1, MUC16, MUC5AC, MUSK, MYH6, MYH7, MYLK, MYLK2, MYLK3, MYLK4, MYT1, NAT1, NAT2, NCAM1, NCAN, NCOR2, NCSTN, NECTIN4, NEK2, NFKB1, NFKBIA, NGF, NGFR, NISCH, NNMT, NOS1, NOS2, NOS3, NOTCH1, NOX1, NPC1, NPC1L1, NPPA, NPR1, NPSR1, NPY5R, NQO1, NQO2, NR1H3, NR1H4, NR1I2, NR1I3, NR3C1, NR3C2, NRAS, NRBP1, NRP1, NT5E, NTRK1, NTRK2, NTRK3, NTSR1, NUAK1, NUAK2, ODC1, OPRD1, OPRK1, OPRL1, OPRM1, OXTR, P2RX1, P2RY12, P2RY2, P4HB, P4HTM, PAH, PAK1, PAK2, PAK3, PAK4, PAK5, PAK6, PARP1, PARP2, PATE4, PCSK7, PCSK9, PDCD1, PDCD1LG2, PDCD4, PDE10A, PDE11A, PDE3A, PDE3B, PDE4A, PDE4B, PDE4C, PDE4D, PDE5A, PDE6C, PDE7A, PDE7B, PDE8A, PDE8B, PDF, PDGFRA, PDGFRB, PDIA3, PDK1, PDPK1, PF4V1, PGA5, PGF, PGR, PHKG1, PHKG2, PIGF, PIK3CA, PIK3CB, PIK3CD, PIK3CG, PIK3R1, PIM1, PIM2, PIM3, PINK1, PIP4K2B, PIP5K1A, PKM, PKN1, PKN2, PLA2G10, PLA2G2A, PLA2G2D, PLA2G2E, PLA2G4A, PLA2G6, PLA2G7, PLAT, PLD1, PLD2, PLG, PLGLB2, PLK1, PLK4, PLTP, PMEL, PML, PMP22, PNLIP, PNMT, PNP, POLA1, POLD1, POLDIP3, POLE, PON1, PON2, PON3, POR, PORCN, PPARA, PPARD, PPARG, PPARGC1A, PPAT, PPIA, PPIB, PPID, PPP3CA, PRAME, PRCP, PREB, PRF1, PRKAA1, PRKAA2, PRKACA, PRKAG1, PRKCA, PRKCB, PRKCD, PRKCE, PRKCG, PRKCH, PRKCI, PRKCQ, PRKCZ, PRKD1, PRKD2, PRKD3, PRKG2, PRKX, PRLR, PRP4K, PRPF4, PRR5, PRSS1, PSAP, PSCA, PSEN1, PSEN2, PSENEN, PSMA3, PSMA5, PSMB1, PSMB2, PSMB5, PSMB8, PSMD13, PSMG4, PTAFR, PTGDR, PTGDR2, PTGER1, PTGER2, PTGER3, PTGER4, PTGES, PTGFR, PTGIR, PTGS1, PTGS2, PTH1R, PTHLH, PTK2, PTK2B, PTK6, PTPN11, PTPN13, PTPN7, PTPRB, PTPRC, PXN, PYGL, RAB9A, RAC1, RAF1, RAMP1, RARA, RARB, RARG, RB1CC1, RECQL, RELA, REN, RET, RHD, RHEB, RHOA, RHOQ, RICTOR, RIOK1, RIOK2, RIOK3, RIPK1, RIPK2, RIPK3, RIPK4, RNPEP, ROCK1, ROCK2, RORA, RORC, ROS1, RPS3, RPS6KA1, RPS6KA2, RPS6KA3, RPS6KA4, RPS6KA5, RPS6KA6, RPS6KB1, RPTOR, RRAGA, RRAGB, RRAGC, RRAGD, RRM1, RRM2, RRN3, RTN4, RXRA, RXRB, RXRG, RYR1, RYR3, S1PR1, S1PR2, S1PR3, S1PR4, S1PR5, SAA2, SAA4, SBK2, SCN10A, SCN11A, SCN1A, SCN2A, SCN3A, SCN4A, SCN5A, SCN7A, SCN8A, SCN9A, SCNN1A, SCTR, SDC1, SELE, SELL, SELP, SERPINA7, SERPINC1, SF3B3, SFN, SGK1, SGK3, SHBG, SHH, SI, SIGMAR1, SIK1, SIK2, SIK3, SIRT1, SLAMF7, SLC10A1, SLC10A2, SLC12A1, SLC12A3, SLC13A1, SLC13A2, SLC13A3, SLC15A1, SLC15A2, SLC16A1, SLC18A1, SLC18A2, SLC19A1, SLC1A1, SLC22A1, SLC22A10, SLC22A11, SLC22A12, SLC22A13, SLC22A14, SLC22A15, SLC22A16, SLC22A17, SLC22A2, SLC22A3, SLC22A4, SLC22A5, SLC22A6, SLC22A7, SLC22A8, SLC22A9, SLC27A1, SLC28A1, SLC28A2, SLC28A3, SLC29A1, SLC29A2, SLC2A4, SLC2A5, SLC34A2, SLC40A1, SLC44A4, SLC47A1, SLC47A2, SLC5A1, SLC5A2, SLC5A4, SLC5A6, SLC67A1, SLC6A1, SLC6A2, SLC6A3, SLC6A4, SLC6A6, SLC6A9, SLC7A5, SLC7A7, SLC7A8, SLC9A1, SLC9A3, SLCO1A2, SLCO1B1, SLCO1B3, SLCO1C1, SLCO2A1, SLCO2B1, SLCO3A1, SLCO4A1, SLCO4C1, SLCO5A1, SLCO6A1, SLK, SMAD3, SMN1, SMN2, SMO, SMPD2, SNAP25, SNCA, SOD1, SOD2, SOD3, SOST, SPP1, SQLE, SRC, SRD5A1, SRD5A2, SRD5A3, SREBF1, SRMS, SRPK1, SRPK2, SRPK3, SSR1, SST, SSTR1, SSTR2, SSTR3, SSTR4, SSTR5, ST3GAL4, STAT3, STEAP1, STK10, STK11, STK16, STK17A, STK17B, STK24, STK25, STK3, STK33, STK35, STK39, STK4, STS, SULF1, SULT1A1, SULT1A2, SULT1A3, SULT1B1, SULT1C2, SULT1E1, SULT2A1, SULT2B1, SULT4A1, SV2A, SYK, TAAR1, TAAR5, TAB1, TACR1, TACR2, TACR3, TAF1A, TAOK1, TAOK3, TBC1D7, TBK1, TBXA2R, TBXAS1, TDP1, TEC, TEK, TERT, TESK1, TFEB, TFF1, TFF2, TFRC, TGFA, TGFB1, TGFB2, TGFB3, TGFBR1, TGFBR2, TGFBR3, TH, THBS1, THBS3, THPO, THRA, THRB, TIE1, TK1, TLK2, TLR7, TLR9, TMED2, TMPRSS11D, TNC, TNF, TNFAIP2, TNFRSF10A, TNFRSF10B, TNFRSF12A, TNFRSF13C, TNFRSF18, TNFRSF1A, TNFRSF1B, TNFRSF4, TNFRSF8, TNFRSF9, TNFSF11, TNFSF12, TNFSF13B, TNFSF14, TNFSF4, TNIK, TNK1, TNK2, TNKS, TNKS2, TNNI3K, TOP1, TOP1MT, TOP2A, TOP2B, TP53, TPBG, TPH1, TPMT, TPO, TRAP1, TRHR, TRPA1, TRPM4, TRPM8, TRPV1, TRPV3, TSC1, TSC2, TSG101, TSHR, TSLP, TSSK1B, TTK, TTR, TUBB, TUBB1, TUBB2A, TUBB2B, TUBB4A, TUBB4B, TUBB6, TUT1, TXK, TXN, TXNRD1, TYK2, TYMS, TYR, TYRO3, TYRP1, UBE2N, UCN, UGCG, UGT1A1, UGT1A10, UGT1A3, UGT1A4, UGT1A5, UGT1A6, UGT1A7, UGT1A8, UGT1A9, UGT2A1, UGT2B10, UGT2B11, UGT2B15, UGT2B17, UGT2B28, UGT2B4, UGT2B7, UGT8, ULK1, ULK2, ULK3, UTS2R, VAMP2, VDR, VEGFA, VEGFB, VIM, VKORC1, VMA12, VRK2, VWF, WDR1, WEE2, WNT3, WT1, XDH, XIAP, YES1, YWHAB, YWHAE, YWHAG, YWHAH, YWHAQ, YWHAZ, YY1, ZAP70, ZBTB17
Column: 41467_2025_66778_MOESM6_ESM.csv--gene_id

Paper: PMC12770385
